Gene lists read by software from the paper's tables and supplementary files (Rummagene). Names were converted to human gene symbols, whatever the organism studied; row order is not kept.

Genes (10): HDAC10, HDAC9, HDAC1, HDAC3, HDAC2, SIRT1, HDAC4, SIRT6, SIRT3, HDAC6
Column: 1868-7083-3-4.nxml--HDAC
Caption: At the present time, **1**  HDACs implicated in chromatin structure/function during DNA damage and repairClass IHDAC1HDAC2HDAC3Class IIaHDAC4HDAC9Class IIbHDAC6HDAC10Class IIISIRT1SIRT3SIRT6

Paper: PMC3255482
